Gene lists read by software from the paper's tables and supplementary files (Rummagene). Names were converted to human gene symbols, whatever the organism studied; row order is not kept.

Genes (16): ATXN1, CDKN1A, GADD45A, GRIK4, HK2, LDHA, LPIN1, MAP3K20, PIDD1, PRKCZ, PRKN, SDHA, STEAP3, TP53, TSC2, XRCC6
Column: 41419_2017_246_MOESM1_ESM.docx-3-Gene
Caption: The reaction was carried out for 30 min at 16 °C, 30 min at **4**  Supplementary file

Paper: PMC5833854
